Paper: PMC11443771
Gene lists read by software from the paper's tables and supplementary files (Rummagene). Names were converted to human gene symbols, whatever the organism studied; row order is not kept.

Column: 12866_2024_3512_MOESM1_ESM.docx-1-Candida_spp_isolate
Genes (21): CA1, BRDT, MAGEC1, TMEM245, CA10, CA3, CA14, CA2, MAGEC2, FRRS1L, SYCP1, CA4, CA11, CA12, CA5A, CA7, CA13, CA9, CAGE1, CA6, CA8

Column: 12866_2024_3512_MOESM1_ESM.docx-2-Candida_spp_isolate; 12866_2024_3512_MOESM1_ESM.docx-3-Candida_spp_isolate
Genes (16): CA2, CA7, MAGEC2, CA6, CA10, CA5A, CA3, MAGEC1, CAGE1, BRDT, CA4, CA8, TMEM245, CA1, SYCP1, CA9
